Paper: PMC10944249
Gene lists read by software from the paper's tables and supplementary files (Rummagene). Names were converted to human gene symbols, whatever the organism studied; row order is not kept.

Column: jhc-11-525.nxml-Table_3-Gene_Symbol
Genes (11): CTH, EPHX2, FOSB, GHR, KCND3, KMO, LY6E, NR1I2, SERPINA4, SLC22A1, SLC46A3

Column: jhc-11-525.nxml-Table_4-Gene_Symbol
Genes (24): ADH1B, ADH6, AFM, BCHE, C7, CTH, CYP2B6, EPHX2, ESR1, FTCD, GLYAT, HGFAC, KCND3, MBL2, NNMT, PCK1, RCAN1, RCL1, SERPINA4, SLC46A3, SLC4A4, STEAP3, TAT, ZG16
